Paper: PMC12830404
Source: Rummagene, which extracts columns of genes from supplementary tables. Genes are given as human symbols even where the study used another organism, and not in the table's order.

Column: 40948_2025_Article_1080.nxml-Table_1-Sample_label_1
Genes (14): FAU, HTR1E, RPS17, RPS18, RPS19, RPS20, RPS21, RPS23, RPS24, RPS25, RPS26, RPS27, RPS28, RPS29
